Paper: PMC8404252
Gene lists read by software from the paper's tables and supplementary files (Rummagene). Names were converted to human gene symbols, whatever the organism studied; row order is not kept.

Column: 12872_2021_Article_2215.nxml--Gene
Caption: A custom panel including **1**  Genes in the panel and rare variants burden comparison between patients and ExAC controlsGATA6GATA5NOTCH1TGFBR1TGFBR2FBN1ELNEGFRFLNAACTA2GATA4NKX2-5SMAD6
Genes (13): ACTA2, EGFR, ELN, FBN1, FLNA, GATA4, GATA5, GATA6, NKX2-5, NOTCH1, SMAD6, TGFBR1, TGFBR2
